Paper: PMC10241865
Source: Rummagene, which extracts columns of genes from supplementary tables. Genes are given as human symbols even where the study used another organism, and not in the table's order.

Column: 41416_2023_Article_2235.pdf-5-P_0_0001
Genes (5): SDC1, CD8A, CD4, CD19, CR2
